Gene lists read by software from the paper's tables and supplementary files (Rummagene). Names were converted to human gene symbols, whatever the organism studied; row order is not kept.

Genes (5): COL1A1 HMOX1 FN1 COL3A1 GAPDH
Column: v1.xml-TABLE_2-Name

Paper: PMC13638534
